Source: Rummagene, which extracts columns of genes from supplementary tables. Genes are given as human symbols even where the study used another organism, and not in the table's order.

Genes (12): CA12 ENTREP1 GRIN2A MGLL MMP9 PARP8 RNF208 S100A13 SIRT3 TCTN1 ZBED1 ZNF497
Column: jcav10p4921.nxml--genes
Caption: in 80 uveal melanoma samples were identified by using univariate Cox regression analysis (p ≤0.0**1**)  Univariate and multivariate Cox analysis for overall survival of 18 risk genes in our prognostic gene modelAL137784.1stagegenderrecurrenceS100A13CA12MGLLPARP8FAM189A2ZBED1MIR4655ZNF497AC023790.2RNF208TCTN1FABP5P1GRIN2AAC092821.1SIRT3MMP9AC010442.3

Paper: PMC6775505
